Paper: PMC9421150
Gene lists read by software from the paper's tables and supplementary files (Rummagene). Names were converted to human gene symbols, whatever the organism studied; row order is not kept.

Column: Table2.XLSX-Table_S2-Unnamed_1
Caption: Click here for additional data file
Genes (39): APP CA12 ABCG2 NTRK2 CDK1 ABCB1 TNKS TNKS2 PPARA IKBKB CA9 GLRA1 CDK5R1 ALOX15 CBR1 ACHE CYP19A1 FFAR1 CA4 CCNB1 FABP5 CA1 CDC25A PPARD ALOX12 TRPV1 CDK6 FABP2 FABP3 CYP1B1 CA2 AKR1B1 FABP4 CCNB2 XDH VDR AKR1B10 CDK5 AR
